Paper: PMC12339386
Source: Rummagene, which extracts columns of genes from supplementary tables. Genes are given as human symbols even where the study used another organism, and not in the table's order.

Column: 41588_2025_2260_MOESM3_ESM.xlsx-Supplementary_Table_7-Supplementary_Table_7
Genes (111): TRAIP AKAP10 SLC39A8 SPATS2 CD248 IP6K1 PRRC2A KCNT2 AFF3 SOX5 STK24 CADM2 DCC NICN1 ELOVL7 PSORS1C2 CYP46A1 H1-5 GPX1 H2BC15 GMPPB TCF4 MAU2 TRIM38 BTBD18 MLLT10 H4C8 RNF5 BAG6 NDUFAF2 RGS12 USP4 CRTAC1 DAB1 FOXP1 MST1 RIMS2 CHST10 UBE3B H2BC5 SFTA2 TCTA TRPM7 SEMA3F UBA7 DDAH2 MST1R DDN MSH5 ISL1 MAP2 HGFAC LONRF2 GATAD2A OR2B2 SERPING1 RBM5 MCCD1 CTBP2 PDE4D ATP1B3 MAML3 SUGP1 CTNND1 TMX2 FAM120A GALNT16 PBX2 AMT MED19 RIN1 NPC1 ERCC8 MSANTD1 AMIGO3 KMT2D GNAT1 CACNA1C DAG1 PURG CLK3 CAMKV MAD1L1 CDHR4 MON1A ANKRD52 RMC1 EXD2 MMAB NXPH2 DLG2 RNF123 SELENOH DCAF5 HTR4 CIMIP7 KLHDC8B SEMA7A BMAL1 ACTN1 IHO1 AGER RBM6 ZDHHC5 APEH CLP1 STOML1 KCTD10 RHOA BSN NECAB1

Column: 41588_2025_2260_MOESM3_ESM.xlsx-Supplementary_Table_7-Unnamed_9
Genes (112): ATP1B3 NXPH2 GALNT16 TRAIP PRRC2A GATAD2A CRTAC1 ZDHHC5 STOML1 H2BC15 ANKRD52 PSORS1C2 NDUFAF2 GNAT1 MAP2 STK24 AFF3 H2AC16 CDHR4 NPC1 TCTA GPX1 SPATS2 CLK3 FOXP1 AGER MAML3 BAG6 SFTA2 RNF123 TRPM7 UBE3B BMAL1 TCF4 CTBP2 H1-5 ACTN1 CYP46A1 TRIM38 CHST10 DAB1 H4C8 ELOVL7 DDAH2 PBX2 OR2B2 CADM2 AKAP10 DLG2 GMPPB RGS12 CD248 DDN MSH5 DAG1 MSANTD1 USP4 ISL1 BTBD18 SUGP1 APEH LONRF2 DCC EXD2 KMT2D RMC1 CACNA1C TMX2 BSN MST1R PDE4D KLHDC8B CIMIP7 MST1 KCTD10 H2BC5 RBM6 MAD1L1 MAU2 HGFAC SEMA7A SLC39A8 SEMA3F DCAF5 AMIGO3 FAM120A NICN1 CTNND1 RNF5 SERPING1 AMT KCNT2 RIMS2 IHO1 MON1A MMAB MED19 UBA7 RHOA RBM5 CAMKV IP6K1 SELENOH MCCD1 HTR4 SOX5 CLP1 PURG RIN1 NECAB1 MLLT10 ERCC8

Column: 41588_2025_2260_MOESM3_ESM.xlsx-Supplementary_Table_8-Supplementary_Table_8
Genes (30): ANKLE1 ANK3 CD46 KNDC1 CRLS1 ATP1B3 GTPBP3 NPC1 RMC1 IER3 PCCA PPP1R18 AFF3 SMURF1 CRTAC1 HGFAC ATP1B1 RGS12 DPYSL4 POU5F1 FLOT1 ATP6V1C2 HLA-G ITIH4 CNPY2 ST6GAL2 AKAP10 CYP46A1 ANKEF1 STIMATE

Column: 41588_2025_2260_MOESM3_ESM.xlsx-Supplementary_Table_8-Unnamed_4
Genes (31): NPC1 STIMATE PPP1R18 ATP1B3 ST6GAL2 ANKLE1 KNDC1 IER3 AKAP10 AFF3 RMC1 ATP6V1C2 ITIH4 CD46 HGFAC GTPBP3 CYP46A1 CRTAC1 RGS12 ATP1B1 CNPY2 PCCA POU5F1 CRLS1 ANKEF1 HLA-G FLOT1 ANK3 SMURF1 DPYSL4 ZNF470-DT

Column: 41588_2025_2260_MOESM3_ESM.xlsx-Supplementary_Table_9-Supplementary_Table_9; 41588_2025_2260_MOESM3_ESM.xlsx-Supplementary_Table_9-Unnamed_3
Genes (78): AMT GMPPB CTNND1 RMC1 DALRD3 MED19 SPATS2 CDHR4 IHO1 SDCCAG8 NKAPD1 RNF123 ELOVL7 DEPDC1B AFF3 NDUFAF2 SLC35D4 NR2C2AP QRICH1 ACTN1 LIME1 PACRG USP4 GALNT16 EXD2 PDIA6 RGS12 PPIP5K2 LAYN MST1R RBM5 B4GAT1 INKA1 NPC1 TMX2 RHEBL1 SEMA7A TM6SF2 CADM2 MSANTD1 UBA7 GATAD2A LMBR1L NICN1 SMIM15 RHOA CCDC71 CAMKV MST1 ZDHHC5 SPECC1 YPEL4 LONRF2 P4HTM DNAJC22 TCTA STK24 MON1A MAU2 PRKAR2A SH3BP2 PURG TUBA1B ST6GAL2 SLC26A7 AKAP10 CHST10 SEMA3F SELENOH RBM6 ZDHHC24 ALG9 ANK3 ERCC8 DLAT GNAT1 PML CRYAB

Column: 41588_2025_2260_MOESM3_ESM.xlsx-Supplementary_Table_10-Supplementary_Table_10; 41588_2025_2260_MOESM3_ESM.xlsx-Supplementary_Table_10-Fine-mapping_of_causal_gene_sets_FOCUS_of_EUR_All-PA-Leisure_SSOE_meta-analysis
Genes (16): BDH2 ACTN1 CADM2 CHLSN IMP3 GPR146 BMAL1 CYP46A1 DLAT CLGN KLHL32 H2AC11 ANK3 C11orf52 MAP2 TEX15

Column: 41588_2025_2260_MOESM3_ESM.xlsx-Supplementary_Table_11-Unnamed_10
Genes (27): MAP2K5 ARHGAP1 UBR1 CREB3L1 MAPT C1QL1 ADGRD2 ITGA11 ARHGAP15 MYT1L CADM2 ASAP2 PCNX1 JAKMIP3 SH2B2 DIXDC1 AKAP10 RERE BRINP1 SLC39A8 DLAT MUC19 ATG13 ITGB2 AMBRA1 SPINT2 GATAD2A

Column: 41588_2025_2260_MOESM3_ESM.xlsx-Supplementary_Table_15-Supplementary_Table_15
Genes (98): CAMKV DCC DCAF5 CHST10 PRRC2A MST1R DDN MAP2 TRAIP ERCC8 NDUFAF2 CACNA1C RIN1 PBX2 IP6K1 TCF4 CLK3 CADM1 MAD1L1 CDHR4 MAU2 RMC1 GPX1 KCNT2 BMAL1 RBM5 MACIR MON1A HGFAC PIP4P2 CLP1 MCCD1 STK24 SLC39A8 DDX39B AFF3 PDE4B ATP1B1 GPSM3 CTBP2 USP4 UBA7 SUGP1 RIMS2 KCTD10 NICN1 TMX2 OR2B2 GATAD2A CYP46A1 PSORS1C2 RBM6 RNF123 NPC1 AKAP10 LONRF2 RNF5 FAM120A PHF2 MSH5 NXPH2 BSN AGER CTNND1 SEMA7A ACTN1 MST1 H1-5 AMT GNAT1 SEMA3F TCTA H4C8 RHOA HTR4 EXD2 KMT2D ATP1B3 SOX5 PURG SPATS2 ELOVL7 MUCL3 BAG6 DDAH2 MSANTD1 MAPKAP1 SFTA2 ZDHHC5 GALNT16 ISL1 H2BC5 MAML3 DAG1 H2BC15 APEH SELENOH CADM2

Column: 41588_2025_2260_MOESM3_ESM.xlsx-Supplementary_Table_15-Unnamed_9
Genes (99): CADM1 HTR4 ISL1 PBX2 AFF3 SPATS2 ERCC8 SELENOH DCAF5 MAU2 ATP1B3 DAG1 EXD2 CAMKV RBM5 STK24 IP6K1 RNF123 KCNT2 RIN1 PDE4B SOX5 H4C8 MON1A ZDHHC5 NICN1 MAML3 SEMA3F MAP2 MUCL3 OR2B2 MST1R ATP1B1 H2BC5 CADM2 MCCD1 CYP46A1 BAG6 GNAT1 MST1 FAM120A TRAIP MACIR SUGP1 TMX2 SEMA7A CTBP2 CLK3 MSANTD1 BMAL1 USP4 DDAH2 MAPKAP1 PRRC2A H2AC16 PIP4P2 CLP1 NXPH2 LONRF2 AMT GATAD2A CACNA1C H1-5 RNF5 DDX39B APEH GALNT16 GPX1 UBA7 BSN RBM6 PHF2 DCC H2BC15 SLC39A8 TCTA CHST10 ELOVL7 KCTD10 AGER MAD1L1 NPC1 CTNND1 AKAP10 DDN CDHR4 SFTA2 PURG RHOA RIMS2 RMC1 MSH5 KMT2D GPSM3 HGFAC ACTN1 NDUFAF2 TCF4 PSORS1C2

Column: 41588_2025_2260_MOESM3_ESM.xlsx-Supplementary_Table_29-Supplementary_Table_29; 41588_2025_2260_MOESM3_ESM.xlsx-Supplementary_Table_29-Unnamed_9
Genes (19): CAMKV IQCH C15orf61 SEMA3F MLLT10 SPATS2 RBM5 NXPH2 MRNIP CYP46A1 MAP2K5 PDE4D SQSTM1 MON1A MAML3 CADM2 MST1R RBM6 ACTN1
